Paper: PMC7275086
Gene lists read by software from the paper's tables and supplementary files (Rummagene). Names were converted to human gene symbols, whatever the organism studied; row order is not kept.

Column: 41467_2020_16625_MOESM8_ESM.xlsx-Suppl_Data_4-Unnamed_0
Caption: 0.5 in the IFN-high NMOSD patients compared with healthy controls (Fig. 1f, Supplementary Data **4**)  Supplementary Data 4
Genes (21): CDCP1, IL12B, IL17A, CCL3, CCL20, IL6, IL10, CCL19, FGF19, CXCL9, VEGFA, CXCL11, CCL4, S100A12, SULT1A1, TNFSF14, SIRT2, CXCL10, CCL7, IL18, CCL25

Column: 41467_2020_16625_MOESM5_ESM.xlsx-Suppl_Data_1-Unnamed_0
Caption: healthy controls. In our cohort of NMOSD patients, 62% of patients were on rituximab, 2**1**  Supplementary Data 1
Genes (244): UGT8, ITM2C, STAP1, PLD4, FCRL3, SWAP70, PCDH9, USP18, PEG10, IFIT3, ADAM28, STRBP, CMPK2, CD180, C1orf115, FCRLA, IFI6, FAM177B, FADS3, SNX22, MYO1B, MX1, RAB30, COL4A3, SIGLEC1, PTPRK, AKAP6, PLPP5, FCRL1, EML6, GDF7, NFXL1, PKIG, EBF1, FAM13A, TSPAN13, AJAP1, CD1C, LARGE2, LAMC1, BEND4, DBNDD1, OSBPL10, ZFP2, GATM, TNFRSF13B, FNDC11, TNFRSF13C, JADE3, ZNF860, FCRL5, COBLL1, LOC124904411, HLA-DOA, ZNF154, DSP, TEX9, TLE1, TRAF4, SOX5, CD22, PARM1, CD72, LARGE1, CCSER1, ISG15, IRF8, NETO1, OAS3, DSCAML1, CD79A, SLC26A8, SCN3A, DENND5B, ZNF285, DPF3, APBA1, CCR9, LILRA6, TCL1A, FCRL2, DDR1, JCHAIN, TCF4, CD40, DIPK1B, COL19A1, CCND1, ADD2, CXCR5, CXXC5, CHL1, LAP3, MICAL3, E2F5, GPT2, ZNF135, AFF3, NTNG2, IL1RN, CNTNAP2, LRRC43, TSPYL5, PRICKLE2, COL13A1, CCDC187, CCR6, FBXO10, DOK7, FKBP5, POU2AF1, COCH, PAX5, XAF1, PALD1, BANK1, OAS2, ARHGAP42, IFIT5, PRRG4, TXNDC5, THRB, BHLHE41, CD83, BACE2, SPIB, PLEKHG7, VPREB3, MGAT3, PNOC, BLK, FAM111B, P2RX5, MMP11, MTCL1, FCER2, SPRY1, HERC6, RAPGEF5, CD200, SLC9A7, FAT4, CORO2B, HERC5, MACROD2, CD163, SETBP1, N4BP3, PMEPA1, SLC38A11, SSPN, ADAMTS1, PTPRG, IFIT2, SYNPO, RALGPS2, CCDC50, IFIT1, CCDC106, KMO, SDK2, ZNF667, VWF, IFI44L, MACC1, CDCA7L, GNG7, WNT16, KLHL14, BTLA, KCNH8, LAMA5, LOC124903372, SLCO5A1, EIF2AK2, ENAH, RASGRP3, MARCHF3, CNR2, SYN3, VSIG4, RSAD2, KLF8, ICOSLG, PLEKHG1, TSPAN3, SIGLEC6, OAS1, BCL7A, DCLK2, PAWR, CD80, KCNG1, IL7, TNR, PRICKLE1, DYNC2I2, NPDC1, FAM3C, AMZ1, ZBTB32, SH2D1B, TNFRSF17, ZNF711, IFI27, RHEX, ESR2, TPD52, DERL3, CD19, NIBAN3, SEL1L3, LY6E, ID3, BEND5, CR2, FAM167A, ZDHHC23, DTX1, OASL, CBLN3, RASSF6, CRIP3, CLEC17A, KHDRBS2, HLA-DOB, COL4A4, DDX60L, PRCD, IGLL5, CD79B, BLNK, B3GNT7, ABCB4, HS3ST1, IFI44, HLA-DQA1, CELSR1, BCL11A, MS4A1, MZB1, NT5E, GPM6A, CPNE5

Column: 41467_2020_16625_MOESM5_ESM.xlsx-Suppl_Data_1-Unnamed_1
Caption: healthy controls. In our cohort of NMOSD patients, 62% of patients were on rituximab, 2**1**  Supplementary Data 1
Genes (243): HERC5, EIF2AK2, BACE2, CD83, NPDC1, PLEKHG7, CCR6, COL19A1, XAF1, GPT2, TRAF4, DENND5B, FCRL5, OSBPL10, RALGPS2, PNOC, CD80, VWF, CD79B, ZDHHC23, CD22, SCN3A, BLNK, CD19, B3GNT7, TSPYL5, COL4A3, DTX1, KCNG1, IRF8, HERC6, NETO1, ESR2, ZNF860, ISG15, USP18, CD40, PAX5, SH2D1B, TNFRSF13C, IFI27, DOK7, CCSER1, C1orf115, STRBP, ZNF135, TNFRSF13B, ENAH, MTCL1, ABCB4, SLC38A11, HLA-DOB, DIPK1B, SEL1L3, FBXO10, DSP, CCDC187, BEND4, ADD2, RASSF6, CNTNAP2, MGAT3, IFIT3, TSPAN3, LARGE2, FADS3, UGT8, LAP3, MYO1B, KLHL14, STAP1, CRIP3, FAM177B, DPF3, CR2, IL1RN, HLA-DOA, CLEC17A, KMO, IL7, ZFP2, CD79A, IFIT5, CELSR1, DBNDD1, ZNF711, NFXL1, CD163, IFIT2, MICAL3, VSIG4, PLPP5, MZB1, THRB, PMEPA1, TNR, LRRC43, SIGLEC6, LOC102724971, CNR2, COL4A4, CORO2B, RSAD2, TXNDC5, FCER2, HLA-DQA1, CHL1, MS4A1, MX1, TPD52, ITM2C, ID3, ADAMTS1, E2F5, PRCD, TNFRSF17, CCND1, CD200, OAS1, DERL3, LAMC1, N4BP3, CMPK2, LAMA5, ADAM28, JADE3, PAWR, OASL, PARM1, BCL11A, NTNG2, TEX9, RHEX, CD180, PCDH9, ARHGAP42, BEND5, IGLL5, SPIB, CD1C, TCF4, PLD4, TLE1, AKAP6, DDX60L, CD72, PRRG4, ZNF285, PALM2AKAP2, BANK1, COL13A1, PRICKLE2, PEG10, TSPAN13, POU2AF1, DCLK2, BHLHE41, KLF8, SPRY1, SLC9A7, SWAP70, FCRLA, MACC1, CCR9, KCNH8, FAM167A, PLEKHG1, APBA1, FAM3C, PRICKLE1, MMP11, AJAP1, GNG7, IFI6, FCRL2, ZNF154, OAS2, SYN3, RASGRP3, AFF3, ICOSLG, IFI44, EML6, FCRL3, SDK2, BCL7A, CXCR5, COCH, PTPRG, LILRA6, CXXC5, TCL1A, SETBP1, SYNPO, FNDC11, SLCO5A1, CPNE5, BTLA, SNX22, CDCA7L, LY6E, PKIG, KHDRBS2, FCRL1, RAPGEF5, DDR1, FKBP5, PTPRK, DYNC2I2, SOX5, ZNF667, MACROD2, CCDC106, ZBTB32, RAB30, AMZ1, IFI44L, FAT4, EBF1, LARGE1, WNT16, GDF7, SLC26A8, FAM111B, OAS3, COBLL1, PALD1, GATM, DSCAML1, CCDC50, HS3ST1, P2RX5, NT5E, FAM13A, GPM6A, JCHAIN, CBLN3, SSPN, SIGLEC1, BLK, NIBAN3, VPREB3, IFIT1

Column: 41467_2020_16625_MOESM10_ESM.xlsx-Suppl_Data_6-Unnamed_0
Caption: were significantly different in B-cell-deficient patients compared with B-cell-sufficient patients (Fig. 3e, Supplementary Data **6**)  Supplementary Data 6
Genes (20): IL6, TNFSF10, IL18, IL12B, S100A12, CCL7, CCL19, CDCP1, CXCL11, TNFRSF9, IL10, IL17A, CCL20, CCL4, SIRT2, CXCL10, SULT1A1, CXCL9, FGF19, CCL3

Column: 41467_2020_16625_MOESM9_ESM.xlsx-Supp_Data_5-Unnamed_2
Caption: DEGs in patients treated with rituximab with patients not treated with rituximab (Supplementary Data **5**)  Supplementary Data 5
Genes (72): CD22, SMIM1, RAB30, CD19, HLA-DOB, CCDC106, BHLHE41, CD200, PLEKHG1, GPM6A, TPD52, GYPE, CCDC50, ZBTB32, CTTNBP2, HPGD, AMZ1, FAM177B, CBLN3, LARGE1, AKAP6, LARGE2, MYBL2, PKIG, SLC4A10, HLA-DQA1, BTLA, COL5A3, BEND5, TPM2, HBB, RHAG, STRBP, UGT8, E2F5, CD83, MACROD2, ARHGAP42, ADAM28, SSPN, CD180, TNFRSF13C, SLCO5A1, HBD, CXCR5, P2RX5, SRGAP1, DOK7, RASGRP3, FLT3, NTN4, PTGDS, COL4A3, BLNK, CCSER1, GDF7, CDCA7L, CPNE5, COL19A1, LAMC1, IL23R, PTPRK, STAP1, TLR10, KCNH8, LTK, FCRLA, HLA-DOA, LAMA5, BCL7A, DERL3, COL4A4

Column: 41467_2020_16625_MOESM9_ESM.xlsx-Supp_Data_5-Unnamed_3
Caption: DEGs in patients treated with rituximab with patients not treated with rituximab (Supplementary Data **5**)  Supplementary Data 5
Genes (74): COL4A4, HLA-DOB, LTK, TNFRSF13C, STRBP, PKIG, SLC4A10, ARHGAP42, IL23R, BHLHE41, TLR10, E2F5, SMIM1, CD200, KCNH8, CTTNBP2, GDF7, CBLN3, NTN4, MYBL2, FLT3, HPGD, CD83, LARGE2, COL4A3, DERL3, STAP1, SLCO5A1, CD19, HBD, BEND5, BTLA, RHAG, GYPE, CPNE5, COL5A3, RAB30, WNT16, GPM6A, CD22, TPM2, CCDC106, UGT8, BCL7A, HBB, AMZ1, SSPN, FAM177B, COL19A1, DOK7, PLEKHG1, LAMA5, CCDC50, RASGRP3, CDCA7L, CD180, ZBTB32, BLNK, AKAP6, SRGAP1, MACROD2, LOC102724971, ADAM28, HLA-DQA1, HLA-DOA, CCSER1, LAMC1, LARGE1, CXCR5, PTPRK, FCRLA, PTGDS, P2RX5, TPD52

Column: 41467_2020_16625_MOESM7_ESM.xlsx-Suppl_Data_3-Unnamed_0; 41467_2020_16625_MOESM7_ESM.xlsx-Suppl_Data_3-Unnamed_1
Caption: not on Rituximab (NMO-Other Tx) or who were untreated (NMO-Untreated) (Fig. 1a–c, Supplementary Data 1–**3**)  Supplementary Data 3
Genes (81): RAI14, RSAD2, OASL, MX1, ADAM12, GATM, LY6E, PGAP1, NETO1, RIGI, TENM4, SLC4A3, SIGLEC1, PARP12, CD1C, OAS2, SLC4A10, USP18, IFI44, SAMD9L, HERC5, XAF1, WNT2B, POMC, IFIT3, SPATS2L, IL17RE, FN1, GATA2, TCTN2, TOR1B, IFIT1, DLG5, FAM13A, HRH4, MRC1, ATOH8, LTK, CPA3, MYOM1, PLEKHA7, SPOCD1, ZCCHC2, SLC45A3, CMPK2, HDC, ITGB8, OAS1, MS4A2, MCOLN2, ENPP3, ISG15, CHL1, LAP3, RTP4, HERC6, CMBL, DAAM2, OAS3, AKAP12, KIT, IFI44L, SACK1F, EIF2AK2, EPSTI1, GALM, DDX60, IL1RN, IFI27, BACE2, THSD7A, IFI6, NOD2, IFIH1, IFIT5, LARGE1, IFIT2, CA8, KAZN, MYO1B, MAPT

Column: 41467_2020_16625_MOESM6_ESM.xlsx-Suppl_Data_2-Unnamed_0
Caption: Supplementary Data 2
Genes (93): A2M, ADAM12, DRAM1, IL1RN, PLSCR1, IFI44, TMEM123, CISH, IFI44L, BMAL2, SIGLEC1, RTP4, CRISP3, KCNQ2, SERPINB1, OASL, SAMSN1, SEPTIN4, RNASE2, AKAP5, SAMD9, OAS1, CNTNAP1, SCART1, MCEMP1, OAS3, UPP1, HERC6, CELSR1, SGCD, MATN2, EIF2AK2, HNRNPLL, IFIT2, SH2D1B, SOCS1, TRIM69, XAF1, IFI35, SV2A, PTPRS, SPATS2L, LTK, IFI6, S100A12, MS4A4A, AJAP1, RAPGEF5, LOC124903372, ARG1, CAMK2B, LY6E, SLC4A10, IFIT1, RSAD2, SPIRE2, PTGFRN, SAMD9L, IFIH1, MILR1, TNFAIP6, OAS2, MX1, GPR68, DDX60, HAUS4, PROM2, IL12RB2, S100A9, PLD4, AUTS2, CLIC3, IFIT5, PPP2R3C, SDK1, TRIM22, GFPT2, FAM13A, IFI27, LAP3, LAMP3, IFIT3, EPSTI1, USP18, MMP8, AMOT, DHX58, CD177, CMPK2, ISG15, NFXL1, SCN8A, HERC5

Column: 41467_2020_16625_MOESM6_ESM.xlsx-Suppl_Data_2-Unnamed_1
Caption: Supplementary Data 2
Genes (91): IL1RN, LAP3, IFI27, SOCS1, OAS1, CD177, PLSCR1, RAPGEF5, AJAP1, RSAD2, CELSR1, ISG15, SGCD, CRISP3, DDX60, IFIH1, ADAM12, FAM13A, GPR68, NFXL1, SCART1, RNASE2, SH2D1B, RTP4, IFIT3, HERC6, EIF2AK2, MS4A4A, MCEMP1, MILR1, UPP1, SIGLEC1, S100A12, CNTNAP1, PPP2R3C, A2M, SV2A, SDK1, HNRNPLL, XAF1, DRAM1, SAMD9L, IFI35, IFIT5, SPATS2L, TNFAIP6, MMP8, TRIM22, PTPRS, KCNQ2, CAMK2B, IL12RB2, HAUS4, CISH, USP18, TRIM69, S100A9, PTGFRN, CMPK2, OAS3, EPSTI1, IFI44L, SPIRE2, CLIC3, SAMSN1, TMEM123, GFPT2, LAMP3, SLC4A10, LY6E, IFI44, HERC5, PROM2, IFIT2, SAMD9, LTK, SERPINB1, IFIT1, OAS2, SCN8A, MATN2, OASL, PLD4, MX1, AKAP5, IFI6, BMAL2, DHX58, AUTS2, AMOT, ARG1
